Paper: PMC6281423
Source: Rummagene, which extracts columns of genes from supplementary tables. Genes are given as human symbols even where the study used another organism, and not in the table's order.

Column: oncotarget-09-36126-s002.xlsx-Sheet1-Supplementary_Table_1_Genes_analysed_by_targeted_sequencing
Caption: PanHaem panel is a hybridisation based NGS panel targeting genes associated with haematological malignancy (**Supplementary Table 1**)
Genes (180): U2AF1 KDM6A IKZF1 CD79A ETV6 SOCS1 EZH2 NOTCH2 ROS1 BRD3 TRAF5 RPS29 CREBBP DIS3 SUZ12 DDX3X ALK BCL7A SRSF2 BRCA2 NPM1 PLCG1 PIK3CA TNFRSF11A ARID1A IRAK1 SMARCB1 IDH1 RELA MAP2K1 ARAF RPL26 ITPKB KDM2B TRAF2 CDKN2A H1-3 GATA2 KMT2D KMT2A ETNK1 RPL15 CCND2 IDH2 CRBN LTB RRAGC ERBB2 JAK1 KIT IRF8 CYLD PIGA FOXP1 PIK3CD CD79B RPL11 NFKBIE SMARCA4 PTPN11 RHOA EGR1 FOXO1 CHEK2 KLHL14 SMC3 RPL5 TNFRSF14 PRDM1 CEBPA BCL6 FYN IRF2BP2 WT1 KLF2 TCF3 CSF3R CCND1 PIM1 RASA2 NFKB2 ATR H1-2 CALR EP300 FGFR3 SETBP1 BCL2 RAD21 BTK CSMD1 RPS24 RAF1 STAT3 ZRSR2 PDGFRA NRAS CDKN1B REL RPS7 H1-5 ASXL1 SMC1A ID3 TENT5C NFKBIA TRAF3 SETD2 BRD4 CD274 PHF6 EGFR IRF4 BCOR BRCA1 MYC IKZF3 TYK2 PLCG2 JAK2 BRAF MKI67 PTPN6 TET2 MYD88 IL7R RPS19 CBL ATM CARD11 TNFRSF13C MPL MAX POT1 SP140 CCND3 PTEN PRKCB BIRC3 CIITA FAT1 TNFSF9 FGFR1 PSMB5 AKT1 KRAS TNFAIP3 KMT2C SMARCAL1 H1-4 STAT6 FBXO11 MTOR NCOR2 TP53 FLT3 NCOR1 RUNX1 ACTG1 PRKD2 JAK3 BCORL1 PTPN1 RPS10 PIK3R1 RB1 RPS26 XPO1 NOTCH1 TBL1XR1 FBXW7 RBBP4 SF3B1 PIM2 NF1 STAT5B BRD2 DNMT3A CXCR4 PML
